Paper: PMC6375307 (part 5 of 5)
Gene lists read by software from the paper's tables and supplementary files (Rummagene). Names were converted to human gene symbols, whatever the organism studied; row order is not kept.

Column: NIHMS1512053-supplement-Sup_Table_2.xlsx-2d-Unnamed_7
Caption: editing level difference ≥ 5% or editing prevalence difference ≥ 5%, see Methods and **Supplementary Table 2**
Genes (1137): ABCA5, ABCB1, ABHD2, ABI1, ABLIM1, ACAA1, ACIN1, ACVR2A, ADAM10, ADAM22, ADAM9, ADCY1, ADD1, ADGRB3, AFF3, AFF4, AFMID, AGFG1, AGO3, AHI1, AK3, AK6, AKAP6, AKAP9, AKT3, ALS2, AMD1, ANAPC5, ANK1, ANK2, ANK3, ANKH, ANKIB1, ANKRD13C, ANKRD13D, ANKRD17, ANKRD28, ANKRD36, ANKRD36C, ANKS1B, AP1G1, AP4S1, AP5B1, APBA1, APBA2, APC, APH1B, APOOL, APPL2, ARB2A, ARF4, ARFGEF3, ARHGAP44, ARHGEF12, ARHGEF7, ARID1A, ARID1B, ARID2, ARID4B, ARIH1, ARIH2, ARL16, ARMC8, ARPP21, ARRDC1, ASAP2, ASPHD1, ASTN2, ATF7, ATF7IP, ATG12, ATG14, ATOSA, ATP11B, ATP1A2, ATP1B3, ATP2B2, ATP6V0A1, ATP6V1A, ATP8A2, ATP8B2, ATP9A, ATPAF1, ATPSCKMT, ATRNL1, ATXN2L, ATXN3, AUTS2, BAZ2B, BDH1, BDP1, BICD1, BIRC6, BLTP1, BPNT1, BPTF, BRINP1, BRWD1, BSN, BTBD2, C11orf58, C19orf12, C1orf52, C2CD5, C9orf72, CA10, CABIN1, CABP1, CACNA1A, CACNB2, CACNB4, CADM1, CADM2, CADPS, CADPS2, CALM2, CALN1, CAMK4, CAMKK2, CARNMT1, CASK, CBLB, CBX5, CC2D2A, CCAR1, CCDC175, CCDC66, CCNC, CCNI, CCSER1, CCT6A, CD46, CD99L2, CDC25B, CDC42BPA, CDH10, CDH18, CDH2, CDH22, CDK13, CDK17, CELF1, CELF2, CENATAC, CENPC, CEP350, CERT1, CFAP126, CFLAR, CHD1, CHD2, CHD7, CHKA, CIBAR1, CLASP1, CLASP2, CLCC1, CLCN2, CLIP1, CLK4, CLNS1A, CLSTN3, CNKSR2, CNNM4, CNOT2, CNOT9, CNR1, CNTN1, CNTN2, CNTNAP2, CNTNAP4, CNTRL, COA1, COG1, COL27A1, COP1, COQ4, COQ7, COQ8A, COX6C, COXFA4, CPE, CPEB3, CPEB4, CPNE1, CPSF6, CPVL, CRLF3, CRYZL1, CSAD, CSNK1D, CSTF3, CTBP2, CTDSP2, CTDSPL, CTNNA3, CTNNB1, CTNND2, CYCS, DAB1, DAB2IP, DCAF16, DCAF8, DCLRE1C, DCTN6, DDX1, DDX17, DDX46, DDX6, DENND4A, DENND5B, DGKD, DGKG, DGKI, DHDDS, DIP2B, DKK3, DLG1, DLG2, DLGAP1, DMTF1, DNAAF9, DNAJB4, DNAJC6, DNM1, DNM3, DNMT1, DOCK3, DOCK4, DOCK9, DOP1A, DOP1B, DPF3, DPH1, DPP6, DPYSL2, DPYSL3, DTNA, DUSP26, DYNC1I1, DYNC1I2, DYNLRB1, DYRK1A, ECHDC2, EDEM3, EEF1A1, EEF1AKMT2, EEF2K, EFR3A, EHBP1, EIF2S3, EIF3M, ELAVL3, ELOVL5, ELP2, EML5, EP300, EPB41, EPB41L3, EPHA6, EPHB1, EPN2, ERBB4, ERC1, ETV1, EXOC4, EXOSC10, EXOSC2, EXOSC3, EXPH5, FAABTP, FADS1, FAHD2B, FAM120B, FAM131C, FAM135A, FAM153A, FAM168A, FAM177A1, FAM193A, FAM20B, FAM219A, FAM222B, FAT2, FAXC, FBXL16, FBXL3, FBXL4, FBXO11, FBXO21, FBXO31, FGF12, FGF14, FGF5, FGFR1, FHIP1A, FKBP3, FLCN, FMNL2, FNBP1, FNTA, FOCAD, FOXN2, FOXN3, FOXO3, FRG1, FRMD5, FSTL5, FUS, FUT8, FUT9, FXYD6, FYTTD1, GABBR2, GABPB2, GABRA1, GABRB2, GABRD, GALNT13, GALNT17, GALNT7, GAP43, GARNL3, GATC, GATD1, GATM, GCFC2, GFOD2, GGA1, GGA2, GGCX, GIGYF2, GIT2, GLCCI1, GLCE, GLS, GNA13, GNAQ, GNB1, GNB5, GNE, GNPTAB, GOLGA3, GOLGA4, GOLM2, GON4L, GOPC, GPATCH2L, GPATCH8, GPBP1, GPBP1L1, GPCPD1, GPHN, GPI, GPLD1, GPM6A, GPR137C, GPR158, GPRASP3, GRB2, GRIA2, GRIA4, GRID2, GRIK2, GRIN2C, GRM1, GRSF1, GSPT1, GSTA4, GSTO1, GTF3C2, GTF3C3, GTPBP10, GVQW3, H2AZ2, HARS1, HECTD4, HECW2, HELZ, HERC3, HIP1, HIVEP2, HLTF, HM13, HNRNPC, HNRNPH2, HOMER2, HOOK3, HP1BP3, HPCAL1, HPS4, HSPD1, IBTK, ICA1L, ICMT, IFNAR1, IGF1R, IGSF21, IL16, IL17RB, ILRUN, INPP4A, INTS10, INTS4, INTS8, IP6K2, IPPK, IQSEC1, IST1, ITCH, ITGAV, ITGB1BP1, ITM2B, JAKMIP2, JAM2, JARID2, JMJD1C, JMJD7-PLA2G4B, JRK, KAT8, KATNBL1, KAZN, KCND2, KCND3, KCNH1, KCNIP4, KCNJ3, KCNK1, KCTD2, KCTD8, KDM1B, KDM2A, KDM4C, KDM5D, KHDRBS1, KIAA0513, KIAA1143, KIDINS220, KIF1B, KIF5C, KLC1, KLF7, KLHL11, KLHL3, KMT2E, KPNA1, LAMTOR3, LARS1, LATS1, LDLRAD4, LDLRAP1, LETM2, LGR4, LHFPL6, LIMA1, LIMCH1, LIMK2, LIN7A, LIPA, LNPK, LOC122539214, LONP2, LONRF2, LRBA, LRCH1, LRP1B, LRP2BP, LRRC47, LRRFIP2, LSAMP, LUC7L, LUC7L2, LUC7L3, LYRM7, MACF1, MACO1, MADD, MAGI1, MAGI2, MAGT1, MALSU1, MAML1, MAML2, MAML3, MAP3K5, MAP4K3, MAP4K4, MAP4K5, MAP6D1, MAP7, MAPK1, MAPK10, MAPK14, MAPK1IP1L, MAPK4, MAPK8, MAPRE2, MARCHF7, MARK3, MATCAP2, MATR3, MAVS, MBD3, MBD5, MCF2L, MCM4, MCTP1, MCU, MDM2, MDM4, MDN1, MEAF6, MED13, MED13L, MEF2A, METTL3, METTL6, MFN1, MFSD12, MGAT3, MGAT4A, MGLL, MIB1, MICAL2, MICAL3, MICU1, MICU3, MINDY2, MKLN1, MKNK2, MKRN1, MLLT10, MLXIPL, MMP24OS, MMS19, MON2, MORF4L2, MORN1, MPDZ, MPHOSPH8, MPP3, MREG, MRPL30, MRPL42, MRPS22, MRTO4, MSANTD2, MSRA, MTCH1, MTCL1, MTCL2, MTDH, MTHFD1L, MTMR1, MTMR12, MTMR3, MTMR7, MTPAP, MTSS1, MTUS1, MYCBP2, MYH10, MYO5A, MYO6, MYO9A, MYRIP, N4BP2L2, NAA16, NAA20, NABP2, NAE1, NALCN, NALF1, NAP1L1, NAPEPLD, NASP, NBDY, NBEA, NBPF1, NCAM1, NCBP1, NCOA1, NCOR1, NCR3LG1, NDFIP1, NDUFB1, NDUFC2, NDUFS1, NDUFS7, NDUFV3, NEBL, NECAP2, NEGR1, NEIL1, NF1, NFAT5, NFATC2IP, NFE2L3, NFIA, NFIX, NFX1, NIN, NIPAL3, NISCH, NKAIN2, NLGN1, NOM1, NOVA1, NPLOC4, NR2C1, NRF1, NRG1, NRG2, NRXN1, NRXN2, NRXN3, NSD1, NSL1, NSRP1, NT5C2, NTM, NUCKS1, NUFIP2, NUP153, NUP43, NUP58, NUP85, OBSCN, OCIAD1, ODF2L, OGA, OGG1, OLFM3, OPA3, OPCML, ORC2, ORMDL1, OSBP2, OSBPL2, OSBPL9, OSGEP, OSGEPL1, OSTM1, OXR1, P2RX4, PABPC3, PAFAH1B1, PAG1, PAK1, PAN3, PANK3, PAPOLA, PATJ, PAXBP1, PBX1, PCDH9, PCDHGA12, PCDHGA2, PCDHGA4, PCLO, PCNX2, PDE1A, PDE3A, PDE3B, PDE4B, PDE4DIP, PDS5A, PDZD7, PEDS1-UBE2V1, PELI1, PER3, PEX1, PEX26, PFDN5, PGK1, PGS1, PHAX, PHF14, PHIP, PHTF1, PI4KA, PIAS2, PICALM, PIGZ, PIK3CA, PIK3R3, PIP5K1C, PKD1, PKD2, PKIB, PKNOX1, PKP4, PLA2G12A, PLBD2, PLCB4, PLCL2, PLCXD3, PLEKHH1, PLPP5, PLXDC2, PNISR, PNPLA8, POGZ, POLB, POLQ, POLR1D, POLR2F, POM121, POU2F1, POU6F1, PPM1B, PPM1D, PPP1R12B, PPP1R21, PPP1R3E, PPP2R2A, PPP2R2B, PPP2R2C, PPP2R2D, PPP2R3A, PPP3CA, PPP3CB, PPP3R1, PREPL, PRKACB, PRKRA, PRKRIP1, PRPF39, PRUNE2, PSD3, PSIP1, PSMA3, PSMB2, PSMD7, PSPC1, PTCD3, PTEN, PTK2, PTPN11, PTPN18, PTPRA, PTPRD, PUM2, PURG, PWWP2A, PYGB, QSER1, RAB11FIP4, RAB5A, RABGAP1L, RAD1, RAD23B, RALGPS1, RALYL, RAPGEF6, RASA1, RASA4B, RASGEF1C, RBBP4, RBFOX1, RBFOX3, RBM26, RBM39, RBM4, RBM48, RBM4B, RBM5, RBM6, RCN2, REEP3, RELN, RETREG3, REV1, REV3L, RFX3, RFX7, RFXAP, RGS7, RHBG, RHOT1, RIC3, RIMS1, RIMS2, RIPOR2, RIT2, RLF, RMND1, RNF114, RNF130, RNF146, RNF149, RNF152, RNF19A, ROCK2, ROR1, RORA, RPL15, RPL34, RPP14, RPP38, RPRD1A, RPS20, RPS6KA3, RRN3, RSL1D1, RTN1, RTN3, RTN4, RUFY2, RUFY3, RUNX1T1, RYR2, SAFB2, SAMD12, SASH1, SCAF11, SCAF8, SCAMP5, SCMH1, SCN1B, SCN2A, SCN8A, SCRN1, SDF4, SEC16A, SEC62, SEL1L3, SELENON, SELENOO, SENP6, SEPTIN2, SEPTIN5, SERBP1, SERGEF, SESN1, SETBP1, SETD2, SETD5, SEZ6L, SFI1, SFXN5, SGCE, SGCZ, SGK1, SGTB, SH3GL2, SH3PXD2B, SHANK3, SHOC2, SIK3, SKI, SLAIN1, SLC12A2, SLC12A9, SLC1A3, SLC20A2, SLC25A16, SLC25A27, SLC25A3, SLC26A2, SLC2A11, SLC30A9, SLC35A1, SLC35F4, SLC35F5, SLC36A1, SLC3A1, SLC60A2, SLC66A1, SLC6A7, SLC7A14, SLC8A2, SLC9A7, SLC9B1, SLCO3A1, SLF1, SLIT3, SMC5, SMG1, SMYD3, SND1, SNRPD3, SNRPN, SNX22, SOBP, SORBS1, SOS2, SPACA6, SPAG9, SPATA7, SPCS2, SPCS3, SPECC1L, SPG7, SPHKAP, SPOCK1, SPOCK2, SPTBN1, SPTBN4, SREBF2, SRFBP1, SRGAP2C, SRGAP3, SRP72, SRP9, SRRM3, SRRM4, SSBP2, SSH1, ST18, ST7, ST8SIA5, STARD4, STK32A, STK39, STX10, STXBP1, STXBP5, STXBP5L, SUN1, SURF4, SUSD6, SV2B, SYCP2, SYMPK, SYN2, SYNE1, SYNGR1, SYNPR, SYP, SYT1, TAF9B, TARDBP, TAS2R20, TAS2R46, TATDN3, TBCA, TBCK, TBL1XR1, TCAIM, TCEAL3, TCF4, TENM1, TERF2IP, TEX10, TGOLN2, THAP12, THOC1, THRA, TIA1, TIAM1, TIMM29, TIMM50, TLL1, TMCC2, TMED4, TMEM120B, TMEM165, TMEM170A, TMEM184B, TMEM230, TMEM242, TMEM266, TMEM63C, TMPO, TMT1A, TNK2, TNRC18, TNRC6A, TOB2, TOM1L1, TOP1, TOP2B, TOP6BL, TOR1B, TPD52L2, TPM4, TRAF6, TRAM1, TRAPPC12, TRIM2, TRIM33, TRIM37, TRIM9, TRMT10B, TRMT13, TRMT9B, TRPM3, TSC22D1, TSC22D2, TSPAN18, TSPAN5, TSPAN7, TTC1, TTC17, TTC19, TTC3, TTC7B, TTLL7, TUBA8, TUBB4A, TUSC3, TUT4, TVP23C, TXNDC15, TXNL1, UBA2, UBAP1L, UBASH3B, UBB, UBC, UBE2B, UBE2D3, UBE2E2, UBE2K, UBE2W, UBE4A, UBP1, UBQLN1, UBTD2, UBXN4, UIMC1, UNC13C, UNC79, UNK, UPF3A, UPP1, USF2, USP15, USP16, USP28, USP33, USP34, USP45, USP47, USP6, UTP14C, UTP20, UTY, VHL, VPS13C, VPS29, VPS36, VPS4A, VSNL1, VWC2, WAC, WASHC2A, WDFY3, WDR20, WDR33, WDR45B, WDR7, WNK1, WNK2, WSCD2, WWOX, XIAP, XKR6, XKR7, XPO1, YLPM1, YME1L1, ZBTB20, ZBTB24, ZC2HC1A, ZC3H14, ZDHHC2, ZFAND3, ZFHX2, ZFP14, ZFP30, ZFPM2, ZFR, ZFYVE28, ZMYM2, ZNF100, ZNF154, ZNF221, ZNF224, ZNF227, ZNF250, ZNF264, ZNF28, ZNF292, ZNF320, ZNF329, ZNF337, ZNF33B, ZNF343, ZNF346, ZNF385B, ZNF397, ZNF417, ZNF431, ZNF439, ZNF44, ZNF461, ZNF483, ZNF493, ZNF519, ZNF521, ZNF532, ZNF536, ZNF540, ZNF551, ZNF586, ZNF587, ZNF587B, ZNF596, ZNF621, ZNF638, ZNF644, ZNF655, ZNF680, ZNF681, ZNF708, ZNF714, ZNF721, ZNF737, ZNF738, ZNF766, ZNF776, ZNF780A, ZNF793, ZNF804A, ZNF814, ZNF83, ZNF891, ZNF91, ZNHIT6, ZRANB1, ZSCAN18, ZSCAN30, ZSWIM6, ZXDC, ZYG11B

Column: NIHMS1512053-supplement-Sup_Table_8.xlsx-8a-Supplementary_Table_8_Genes_with_brain-region_specific_differential_editing
Caption: 66 genes were, however, exclusively differentially edited in cortex and cerebellum respectively (Fig. 5e, **Supplementary Table 8**)
Genes (57): AGBL4, ASIC2, BRINP3, CACNA1B, CAMK2A, CDH12, CYRIB, DPP10, EPB41L2, FBXO34, FMN2, FRMD4A, FRMPD4, GNL3L, GRIN2B, HOMER1, HS6ST3, IL1RAPL1, ILDR2, KALRN, KCNC2, KCNMA1, KCNQ3, KCNQ5, KCTD16, KHDRBS2, KHDRBS3, LDB2, LRFN5, LRRC4C, LRRTM4, MBNL2, MDGA2, NETO1, NLK, NPAS3, NRG3, PCDH7, PDE4D, PGPEP1, PHACTR1, PHC3, PPFIA2, PTPRG, QKI, RASAL2, RGS6, RPP30, SGIP1, SHISA9, SLC1A2, SLC24A2, SORT1, TENM2, TENT2, TMEM132B, TMEM178B

Column: NIHMS1512053-supplement-Sup_Table_8.xlsx-8a-Unnamed_4
Caption: 66 genes were, however, exclusively differentially edited in cortex and cerebellum respectively (Fig. 5e, **Supplementary Table 8**)
Genes (59): AGBL4, ASIC2, BRINP3, CACNA1B, CAMK2A, CDH12, CYRIB, DLG2, DPP10, EPB41L2, FBXO34, FMN2, FRMD4A, FRMPD4, GNL3L, GRIN2B, HOMER1, HS6ST3, IL1RAPL1, KALRN, KCNC2, KCNMA1, KCNQ3, KCNQ5, KCTD16, KHDRBS2, KHDRBS3, KLC1, LDB2, LRFN5, LRRC4C, LRRTM4, MBNL2, NETO1, NLK, NPAS3, NRG3, PCDH7, PDE4D, PHACTR1, PHC3, PPFIA2, PTPN14, PTPRG, QKI, RASAL2, RGS6, RPP30, SCHIP1, SGIP1, SHISA9, SLC1A2, SLC24A2, SORT1, TENM2, TENT2, TMEM132B, TMEM178B, ZNF506

Column: NIHMS1512053-supplement-Sup_Table_8.xlsx-8b-Supplementary_Table_8b_List_of_genes_exclusively_differentially_edited_in_cerebellum
Caption: 66 genes were, however, exclusively differentially edited in cortex and cerebellum respectively (Fig. 5e, **Supplementary Table 8**)
Genes (63): ALS2, APBA1, ARHGAP44, ASPHD1, CADPS2, CALN1, CAMK4, CAMKK2, CBLB, CCNC, CCNI, CRTC1, CUX1, DPF3, ETV1, EXPH5, FSTL5, GPR158, GRM1, KCTD2, KCTD8, KDM2A, LHFPL6, LIMA1, LRCH1, MAML2, MAML3, MCTP1, MPP3, MTCL1, MYRIP, NRG2, NRXN2, NTM, OLFM3, P2RX4, PATJ, PDE3A, PIK3R3, PKIB, POLB, PWWP2A, RBFOX3, RELN, RIT2, SEL1L3, SESN1, SLC35F4, SLIT3, SPECC1L, SPHKAP, SYNPR, TIAM1, TLL1, TMEM266, TRPM3, UBASH3B, UBTD2, UNC13C, ZBTB20, ZFPM2, ZNF521, ZNF804A

Column: NIHMS1512053-supplement-Sup_Table_8.xlsx-8b-Unnamed_4
Caption: 66 genes were, however, exclusively differentially edited in cortex and cerebellum respectively (Fig. 5e, **Supplementary Table 8**)
Genes (65): ALS2, APBA1, ARHGAP44, ASPHD1, CADPS2, CALN1, CAMK4, CAMKK2, CBLB, CCNI, CHN2, CRTC1, CUX1, DPF3, ETV1, EXPH5, FSTL5, GPR158, GRM1, KCTD2, KCTD8, KDM2A, LHFPL6, LIMA1, LRCH1, MAML2, MAML3, MCTP1, MPP3, MTCL1, MYRIP, NRG2, NRXN2, NTM, OLFM3, P2RX4, PATJ, PDE3A, PIK3R3, PKIB, POLB, PRAG1, PWWP2A, RBFOX3, RELN, RIT2, SEL1L3, SESN1, SLC35F4, SLIT3, SOCS7, SPHKAP, STK10, SYNPR, TIAM1, TLL1, TMEM266, TRPM3, UBASH3B, UNC13C, USP45, ZBTB20, ZFPM2, ZNF521, ZNF804A

Column: NIHMS1512053-supplement-Sup_Table_4.xlsx-Suppl_Table_4-Supplementary_Table_4_Differential_editing_sites_in_frontal_cortex_that_correlate_with_expression_of_harboring_gene
Caption: known ASD susceptibility genes25 (Supplementary Fig. 11). For a relatively small number of genes (**Supplementary Table 4**)
Genes (123): ABCA5, ADAM22, ADGRB3, ANAPC5, ANK3, AP5B1, ARHGEF11, ARNT2, ASIC2, ATP2B2, ATRNL1, C11orf58, CABP1, CACNB2, CADM2, CADPS, CDS2, CENATAC, CERS4, CLASP1, CLASP2, CNTNAP2, CNTNAP4, COA4, CRACDL, CSMD1, CTNNA2, DGKZ, DLG2, DLGAP1, DNAJC6, DPP10, EPS15, FGF12, FGF14, FMNL2, FRMD4A, FUT9, GFOD2, GNL3L, GOLGA3, GPCPD1, GPM6A, GRIA2, GRIK2, GRM7, HLTF, HP1BP3, IBA57, IFNGR1, ILDR2, JMJD1C, KATNBL1, KCNIP4, KCNQ3, KCTD16, KHDRBS3, KLHL11, LAMTOR3, LIMCH1, LRRC4C, MAGI2, MAP4K3, MAPK10, MATR3, MDM2, MED13, METTL6, MKLN1, MON2, MSRA, MTPAP, MTR, MTUS1, NALF1, NCKAP1, NEBL, NOVA1, NRXN1, NRXN3, NSMAF, NUP43, NXPE3, OXR1, PCDH9, PGK1, PLCB1, POLR2F, PPP2R2B, PREPL, PTPRD, R3HDM1, RALYL, RBM5, RBSN, RGS7, RIMS2, RTN3, RTN4, SERPINI1, SFXN5, SHC3, SHISA9, SHTN1, SLC25A27, STRBP, STUM, SYT1, TENT2, TRIM65, TTLL7, UBE2D3, VEZT, VPS13C, WDR33, XIAP, XKR4, XKR6, ZNF264, ZNF529, ZNF680, ZNF708, ZYG11B

Column: NIHMS1512053-supplement-Sup_Table_4.xlsx-Suppl_Table_4-Unnamed_1
Caption: known ASD susceptibility genes25 (Supplementary Fig. 11). For a relatively small number of genes (**Supplementary Table 4**)
Genes (122): ABCA5, ADAM22, ADGRB3, ANAPC5, ANK3, AP5B1, ARHGEF11, ARNT2, ASIC2, ATP2B2, ATRNL1, C11orf58, CABP1, CACNB2, CADM2, CADPS, CDS2, CENATAC, CERS4, CLASP1, CLASP2, CNTNAP2, CNTNAP4, CRACDL, CSMD1, CTNNA2, CTNNA3, DGKZ, DLG2, DLGAP1, DNAJC6, DPP10, EPS15, FGF12, FGF14, FMNL2, FRMD4A, FUT9, GFOD2, GNL3L, GOLGA3, GPCPD1, GPM6A, GRIA2, GRIK2, GRM7, HLTF, HP1BP3, IBA57, IFNGR1, ILDR2, JMJD1C, KATNBL1, KCNIP4, KCNQ3, KCTD16, KHDRBS3, LAMTOR3, LIMCH1, LRRC4C, MAGI2, MAP4K3, MAPK10, MATR3, MDM2, MED13, METTL6, MKLN1, MON2, MSRA, MTPAP, MTR, MTUS1, NALF1, NCKAP1, NEBL, NOVA1, NRXN1, NRXN3, NSMAF, NUP43, NXPE3, OXR1, PCDH9, PGK1, PLCB1, POLR2F, PPP2R2B, PREPL, PTPRD, R3HDM1, RAB6A, RALYL, RBM5, RBSN, RGS7, RIMS2, RTN3, RTN4, SERPINI1, SFXN5, SHC3, SHISA9, SHTN1, SLC25A27, STRBP, STUM, TENT2, TRIM65, TTLL7, UBE2D3, VEZT, VPS13C, WDR33, XIAP, XKR4, XKR6, ZNF264, ZNF529, ZNF680, ZNF708, ZYG11B
